Source: Rummagene, which extracts columns of genes from supplementary tables. Genes are given as human symbols even where the study used another organism, and not in the table's order.

Genes (42): FAM167A, MLPH, TNNT1, TGFA, BMPR1A, MACROH2A2, CNR1, C1QL4, ESX1, CRLF1, PTPN3, GFRA1, WWC1, PKP1, BRSK1, AOX1, MATK, CD70, COL9A3, TNC, CA2, IGFBP5, COL1A1, VCAN, TP73, PDPN, GLI2, PCOLCE2, SOX9, SIX2, PLCE1, SEMA3C, COL6A3, WNT5B, FMN2, PDGFRB, MMP19, TENM4, CSPG4, NOTCH3, CRISPLD2, C3
Column: 41598_2019_54336_MOESM8_ESM.xlsx-Sheet_1_-_Table_5-Unnamed_1; 41598_2019_54336_MOESM8_ESM.xlsx-Sheet_1_-_Table_5-Unnamed_2
Caption: HMEC-1 on STIFF revealed a total of 10020 DEGs (Fig. 3e,f and Supplementary Fig. **S5**)  Supplementary Table 5

Genes (134): TLL1, SULT1C4, BMP2, FILIP1, EBF3, MTARC1, FAM89A, QPCT, PDGFD, PCDH17, MYO7A, ART4, MALL, PKD1L1, ACKR3, ADAMTS9, C1orf54, TPD52, ENPP4, EPHX4, CLEC1A, TMTC2, F2RL2, RASSF2, NLGN1, DTNA, TSHZ3, FABP4, PLCL1, CSGALNACT1, TSPAN7, A2M, CFI, ENTPD1, SIRPB2, ABCG2, RASGRF2, DIPK2B, SLC16A7, CYYR1, JHY, AQP1, CD40, RORA, SLAIN1, FZD3, GBP4, MRAP2, SAMD5, LRMDA, LIN7A, EPHA4, LRCH2, CSF2RB, HTR2B, LRRK2, SYT1, NRG3, ANKRD6, IL18R1, PDE7B, CDH11, SELENBP1, STK26, RASSF9, PCDH7, SLC47A1, TMEM144, HOXB2, LYVE1, GATA3, BST2, SEMA6A, GPRIN3, PDK3, TSPAN12, P2RY1, WNT9A, IGF2, GPAT3, ACE, IL3RA, DACH1, SYBU, GUCY1A1, HSD17B14, C14orf132, SPATA6, FAM124A, TSPAN13, DDIT4L, RRAGD, ALDH1A2, PRDM1, SETBP1, PTPN13, ERC2, TDRP, PREX2, PTPRD, COLEC12, RNF144A, PROX1, GJA4, IL33, CRISPLD1, RASGRP3, ARHGAP28, SNCAIP, TMEM273, FAM13A, DCAF12L1, EDNRB, SLC40A1, MYCN, PTGS2, SATB1, PPP1R9A, XYLT1, PTGS1, FIGNL2, PDZD2, SLC7A7, ARHGAP20, DOK5, TFEC, MARK1, GUCY1B1, RNF125, PMCH, COX7A1, SLC16A2, ST8SIA4, KCNJ2
Column: 41598_2019_54336_MOESM8_ESM.xlsx-Sheet_1_-_Table_5-Unnamed_4
Caption: HMEC-1 on STIFF revealed a total of 10020 DEGs (Fig. 3e,f and Supplementary Fig. **S5**)  Supplementary Table 5

Genes (133): HOXB2, SIRPB2, SLC47A1, TMTC2, FAM89A, TMEM144, DTNA, MALL, STK26, ENTPD1, LIN7A, TDRP, SATB1, HSD17B14, TMEM273, P2RY1, SLC16A7, CLEC1A, PLCL1, TSPAN12, ANKRD6, CYYR1, NLGN1, ENPP4, PKD1L1, ACKR3, ADAMTS9, KCNJ2, PTPRD, PTGS2, CD40, SLC40A1, GJA4, A2M, DACH1, XYLT1, F2RL2, BST2, PTPN13, CSF2RB, PROX1, FIGNL2, ABCG2, PDZD2, IL33, LYVE1, CDH11, MRAP2, DDIT4L, GPAT3, COX7A1, EBF3, RASSF2, SETBP1, MARK1, FAM13A, RNF125, PPP1R9A, SULT1C4, FABP4, PRDM1, FZD3, IGF2, JHY, CFI, MYCN, TSHZ3, GBP4, NRG3, SLAIN1, PREX2, RORA, EDNRB, C14orf132, PTGS1, SPATA6, BMP2, FILIP1, RASGRP3, SLC7A7, PDK3, RASGRF2, PCDH17, WNT9A, GPRIN3, SAMD5, LRRK2, QPCT, PDGFD, LRCH2, SYT1, GUCY1A1, RRAGD, SEMA6A, ALDH1A2, SLC16A2, HTR2B, FAM124A, IL3RA, RNF144A, C1orf54, CRISPLD1, SYBU, DOK5, PCDH7, ACE, ARHGAP20, DCAF12L1, PMCH, SELENBP1, TPD52, SNCAIP, LRMDA, CSGALNACT1, EPHA4, MYO7A, TSPAN13, TSPAN7, RASSF9, EPHX4, TFEC, IL18R1, ERC2, GATA3, COLEC12, AQP1, DIPK2B, ART4, ST8SIA4, PDE7B, GUCY1B1, TLL1, ARHGAP28
Column: 41598_2019_54336_MOESM8_ESM.xlsx-Sheet_1_-_Table_5-Unnamed_5
Caption: HMEC-1 on STIFF revealed a total of 10020 DEGs (Fig. 3e,f and Supplementary Fig. **S5**)  Supplementary Table 5

Genes (16): KLF10, ID1, ZNF703, CXCL12, STC1, KRT7, ZSCAN31, OLFML3, XAF1, INSR, ADAMTSL1, EPHA5, GADD45B, SMOC1, LAMB3, TGFB2
Column: 41598_2019_54336_MOESM4_ESM.xlsx-Sheet_1-Supplemental_Table_1; 41598_2019_54336_MOESM4_ESM.xlsx-Sheet_1-Unnamed_7
Caption: DEGs using typical thresholds (see Methods; Fig. 3a,b and Supplementary Fig. S3 and Table **S1**)  Supplementary Table 1

Genes (14): ZNF703, XAF1, ID1, SMOC1, KRT7, ADAMTSL1, ZSCAN31, INSR, GADD45B, STC1, EPHA5, OLFML3, KLF10, LAMB3
Column: 41598_2019_54336_MOESM12_ESM.xlsx-Sheet1-Supplemental_Table_9
Caption: Supplementary Table 9

Genes (194): CPA4, COL1A1, CDH11, PLEKHG1, BMX, ENPP4, PREX2, PALD1, KCTD16, CRISPLD2, ACKR3, PTPRM, ZNF521, MAP2, NEBL, IRS1, BST2, SYT1, APCDD1L, PKD1L1, RASSF2, ST8SIA4, LDB2, PAG1, GJA4, ADAMTS15, TIAM1, FAM124A, SAMD5, OSBPL1A, AOX1, DACH1, GREM1, CD40, MLPH, MACROH2A2, CYYR1, CXCL12, PTGS2, SETBP1, ART4, MALL, CHST15, PTPN3, TFEC, TSPAN13, JAM3, CSGALNACT1, GUCY1B1, DLL4, GBP2, NPAS2, PDPN, BMP2, LRRC8B, TENM4, ZNF704, FMN2, PTGS1, WNT5B, CRISPLD1, VASH1, TGFBI, NPR1, MELTF, EPHX4, PRKAR2B, MYO1D, LYVE1, DEPP1, CHST1, CSF2RB, PTPRD, HMCN1, LGALS3BP, GUCY1A1, CRACD, COLEC12, COL6A3, HSD17B14, DNM1, F2RL2, LGALS9, ADAMTSL3, ELMO1, PCDH7, ANO2, SEMA6D, CNR1, MYCN, BCL6B, PCDH12, ANGPT2, LIN7A, PMCH, APLN, QPCT, SHROOM4, SRPX, SEMA3G, ICA1, VAMP8, HID1, CRLF1, SEMA3C, HLX, TM4SF18, PPP1R16B, KCNJ2, PDGFD, ALDH1A2, FAM78A, STAT6, RORA, RAMP2, CLDN5, GBP4, ACE, STMN3, DTNA, TMTC1, IGFBP5, PPP1R9A, PROX1, RNASE1, WNK4, CD70, ARHGAP20, EPHA4, NLGN1, KCNMA1, CYP1A1, TSPAN12, P2RY1, GIMAP7, CCBE1, BMPR1A, SESN3, ENTPD1, PAPPA, GLI2, XYLT1, PDE7B, MMRN1, SNCAIP, FAM174B, GPRIN3, ESAM, CSPG4, AQP1, CDKN2A, MYRF, EBF3, RASGRP3, GIMAP4, VWF, ARFGEF3, GALNT5, RNF144A, TNFRSF21, DIPK2B, HDAC9, SLC16A7, RASGRF2, IL33R, PBX1, IL3RA, GIMAP1, CLEC1A, TNC, BACE2, PLA2G4A, PCDH17, FAM167A, RGCC, SULT1C4, TNXB, A2M, EHD3, SMOC1, INSC, SPNS2, FABP4, SLC40A1, CXCR4, KIAA0040, ADAMTS9, GASK1B, RGS5, ADGRF5, ABCG2, ZFHX4, ARHGAP28, GATA3
Column: 41598_2019_54336_MOESM9_ESM.xlsx-Sheet_1-Supplemental_Table_6; 41598_2019_54336_MOESM9_ESM.xlsx-Sheet_1-Unnamed_25
Caption: not separate HMEC-1, but separates HUVEC with low confidence (Supplementary Fig. S7b and Table **S6**)  Supplementary Table 6

Genes (5): H4C12, SLC6A6, H2BC3, H4C13, H4C9
Column: 41598_2019_54336_MOESM5_ESM.xlsx-Sheet_1_-_Table_2-Supplemental_Table_2
Caption: SOFT, we found just 8 DEGs (Fig. 3c,d and Supplementary Fig. S4 and Table **S2**)  Supplementary Table 2

Genes (6): H4C9, H4C12, SLC6A6, H2BC3, MT-ND3, H4C13
Column: 41598_2019_54336_MOESM5_ESM.xlsx-Sheet_1_-_Table_2-Unnamed_7
Caption: SOFT, we found just 8 DEGs (Fig. 3c,d and Supplementary Fig. S4 and Table **S2**)  Supplementary Table 2

Paper: PMC6890669
